Source: Rummagene, which extracts columns of genes from supplementary tables. Genes are given as human symbols even where the study used another organism, and not in the table's order.

Genes (5): CD68, GAPDH, IL10, IL6, MMP9
Column: 40064_2016_Article_2637.nxml--Genes
Caption: TRIzol reagent (Invitrogen, Carlsbad, CA, USA) and reverse transcribed into cDNA using a PrimeScriptTM **1**  Primers used for real-time RT-PCRGAPDHR-primerIL-6IL-10F-primerVCAM-1CD68MMP-9

Paper: PMC4929118
